Source: Rummagene, which extracts columns of genes from supplementary tables. Genes are given as human symbols even where the study used another organism, and not in the table's order.

Genes (48): CTNNBIP1 WNT5B ADCY3 SMAD4 PPARD GNA11 PLCG2 NT5E RAC2 CSNK2B DVL2 PRKCA CALM3 ATP2A2 SIAH1 FZD4 PRKX SLC25A5 PPP2R1A PPP2CB ITPR1 GNA15 GNAS PRICKLE2 PPP2R5C PPID MYC PLCD3 NT5C3A NNT FBXW11 ITPKA TP53 ATP2B4 DAAM1 LRP5 CSNK1E RHOA TCF3 CSNK1A1 GSK3B FZD7 CACYBP ENPP1 NMNAT2 CCND3 ADCY9 PPP3R1
Column: oncotarget-07-48562-s002.docx-1-ID
Caption: identities of the examined metabolites, concentrations, fold changes, and P values are listed in **Table S1**

Paper: PMC5217038
